Paper: PMC13232857
Source: Rummagene, which extracts columns of genes from supplementary tables. Genes are given as human symbols even where the study used another organism, and not in the table's order.

Column: pone.0349820.s001.xlsx-Table_S3-Unnamed_7
Genes (1934): KIF18B, TTYH3, PTGES, RECQL4, TRIT1, IGFBP5, CHEK1, IGF2BP2, HOXB7, BCL11B, GUF1, WDR18, MELK, COASY, INPP5F, FGD1, CEP19, TMPRSS4, RPL22L1, NUP50, TWF1, ZNF138, MTX2, GALNT14, GCNT3, BGN, GRB7, SSX2IP, SBSN, EXO1, E2F7, FRK, MGME1, ATP13A3, L2HGDH, SPINT1, SLC7A5, H2BC4, NTMT1, TP63, NECTIN4, ARG2, TMEM41A, CRABP2, IRX4, SRM, CPOX, DROSHA, SULF1, BPHL, LRRC15, TMT1B, RFC3, CFAP251, IMPACT, MARS2, CDCA5, TMEM254, KIF2A, ELOVL4, PTHLH, PRDX4, IGFBP3, IER5L, PRPS2, TK1, F2RL1, PARPBP, LSG1, ADA, KPNA2, TUBG1, SLC39A11, HAUS6, SERPINB3, WDR12, RGS4, BLM, WDHD1, CNOT11, SERPINB13, UQCRC1, VTA1, CSNK2A1, MAGED1, ITGA6, UFD1, USP28, SACK1B, KIF18A, P3H4, TMEM158, IPO4, SLITRK6, CEL, RTN4IP1, PSMC3, WASF1, KLHL12, HMGA1, CLCA2, UGT8, POP7, FOXN1, XKRX, ALDH1A3, GEMIN6, TM9SF4, OSTC, FANCL, SRXN1, TRMT6, AMMECR1, NTRK2, MMP9, CYP26A1, PUSL1, MCM3, SERPINB4, LGR5, RAD54L, SLC67A1, OCIAD2, GALNT7, CNFN, EFNA4, FAM162A, EIF5A2, KIF3C, ESPL1, PADI3, SPP1, EMG1, MB, ARHGEF19, RTL10, GEMIN2, SOX9, RALGPS2, WNT5A, EXOSC4, KIF15, ECT2, CHODL, EIPR1, C17orf75, H2AC8, KLF5, HSD17B1, BAIAP2L1, NUP62, FBLIM1, CENPQ, GPC6, ANKRD39, ZBTB41, SLC35B1, TOMM70, SPRR1B, TIPIN, HPSE, MINPP1, FOXO6, RCN3, PSPH, F2RL2, MLEC, HSPB1, MSMB, CMSS1, ARL4C, TOPBP1, SOX15, KRT17, IL36RN, CXCL14, CTSK, PRKCI, DHFR, DDIAS, MASTL, FZD7, POLR2H, SRD5A1, SURF6, GTF2E2, ADAM12, ABCB6, MSH2, UQCC3, CLIC6, SEC61A1, SRD5A3, DHTKD1, ZWILCH, STARD5, G6PD, CHST7, TMTC4, MKI67, IGFBP2, ATIC, VSNL1, CYP4F2, NUDT21, ZNF711, FOXD1, SNRNP25, PGK1, NSDHL, BMAL2, MRPS35, LEO1, DSCC1, CABYR, FGB, CCT3, CXCL9, DCPS, SPTBN2, SCRIB, SLC27A4, TRIM16, ZNF273, HOXC6, GSR, FOXE1, CCDC138, PRRX1, KDF1, ISG15, SORD, PDIA4, CDC27, RGMA, HOOK1, LGALS3BP, SKA3, UNG, CAMSAP3, CST1, GGCX, PPAT, TBL1X, HMBS, TRAF4, LIG3, FASTKD3, FGD6, AKR1C1, IL36G, OAT, SLC35B2, PSMD10, PYCR2, LRFN4, BEAN1, VRK1, JPT1, DLG1, KIAA0930, UBE2G1, PXDN, INAVA, NEIL3, PRMT3, PLD1, FHL2, TIMM8B, MRPS30, IGFL1, CRKL, OIP5, ITM2C, ZC3H8, ADSL, CCNF, GPI, PTS, STEAP1B, ANAPC1, GMCL1, TRIM59, BCL2L12, H2BC21, MRPS33, SFN, SACK1A, SGPL1, SIX1, TNC, ERCC6L, ADAM23, GLYATL2, FSAF1, COL5A1, RUSC1, MYO1E, BIK, CBR3, ZNF639, PPME1, VPS25, SS18, GBP6, KIF21A, MTFR2, THBS2, PLK4, PPIL1, NIT2, NOP2, VTCN1, C17orf58, HLTF, SLC2A1, MAP7D2, RPS6KC1, BOP1, PTDSS1, RYK, SHCBP1, UMODL1, ARFGEF1, PAX9, KLK12, SMC2, TOMM40, HSP90AB1, RHOV, KCTD1, KLHDC7B, PI15, RAD54B, HDGF, DVL3, DAP, FSCN1, ORC4, PITX1, ETNK2, CXCL6, GAREM2, DAPL1, ZNF322, TEX10, SULF2, TYMS, TOMM22, TIMM29, GPS1, EFS, PRKDC, CCT6A, PSD3, COL16A1, TAF5, MUC16, TNFRSF18, PLD5, F12, NHSL3, TUFT1, MRPS10, LNX1, FAM169A, GPSM2, CYP27B1, CREB3L4, PRCC, CDCA3, CCDC190, SH3PXD2A, UQCC6, COL1A2, TUBB2A, SPOCK1, CKAP5, PCP4, MAGEA12, HSPA4L, FTSJ1, ABRACL, MAGEB2, BCL11A, RAP2B, SNX31, CYP24A1, PPP2R3A, ADAMTS12, TMPRSS11E, CCT5, NABP2, SNAI2, PLEC, FRMD6, TRIM28, C1orf74, BDH1, HYOU1, ALG3, NUSAP1, AURKB, GMDS, GCLC, CYP2C18, CDT1, DDX39A, KIF14, SLC7A8, MTHFD1, USP5, H2BC12L, ELMO3, LYPD6B, COPB2, MDFI, BCAS4, MAD2L1, FIRRM, WNT7B, ALDH3A1, PTGFRN, GLI2, DEPDC1B, PRIM2, CENPH, CISD1, TMEM65, KBTBD6, COXFA4L2, SLC5A6, CLDN10, DSP, GMPPA, HRAS, P2RY6, DDX55, FAM114A1, ALX1, TMEM177, MMP7, NARF, FUT2, KDM5B, LSM12, ORC5, RBM28, GMNN, PRPF19, NOP56, NMU, STK31, ACAT2, PSMD3, ADORA2B, IL1RAP, QSER1, UMPS, MMP13, FBXO32, EIF4EBP1, FOXRED1, DKK1, POPDC3, GSTP1, WDR46, CLDN12, ABCA12, GCLM, NGEF, ATRN, FBXO22, PRXL2A, MORC4, C4orf46, CEBPZOS, GYG2, DUS4L, SMG8, TPX2, SLC35G1, LZIC, UBXN7, MAGEF1, EPCAM, PRR15, SNRPF, PDLIM4, RCC2, DSN1, CKAP2L, LRRC42, TBL1XR1, SPC24, TMTC3, FARSA, ABCF3, MARCKS, DENR, MIX23, TNFRSF21, RRM2, MELTF, SKA1, FBXL19, NOTCH3, SUGCT, KDELR2, KLHL7, GSDMC, HOXA10, POLD1, B3GNT3, TMEM68, DNAJC12, CDC20, ZNF367, PBK, FKBP14, FIGNL1, INTS13, SPATC1L, FOLH1, MCM5, GINS3, CP, SMKR1, POC1A, PXYLP1, RPF2, AARS1, NOL11, PLAAT1, COL11A1, TTI1, CENPN, GOLM1, SCRN1, STX6, SSR3, DSG3, GDA, PKP1, POF1B, CYC1, FNDC1, P2RY2, MFAP2, RFC5, TMED2, HOXC10, CBLN2, CCT2, MPLKIP, ADGRG1, CEACAM1, MRPL21, ERAL1, PPFIA1, DHX40, CAND1, TUBB, COPG1, CLCN2, ALDOC, EYA2, JAG2, P4HB, STK26, CCNE2, CTHRC1, LMNB2, DCBLD1, CDC7, MOCS3, NUP107, LRP8, ADGRA3, KIF20A, SYTL1, MRPL17, CSTF2, CALML3, DDR1, ASPN, POLE, CEP72, FBXO5, CENPO, PARP2, WDR86, MSI2, TMEM14A, CCNB1, RBBP8, PKM, SYPL1, MED10, SLC39A4, PLEKHG6, CDC123, DDX11, PGRMC1, KIF23, ASNS, PHF19, KNOP1, ASCC3, SMARCC1, PRR11, ARPC1A, MRPS23, CCDC86, SPAG5, NEK2, SLC12A8, APOBEC3B, STEAP1, NCAPH, SACK1F, PAFAH1B3, H2BC10, NRCAM, THNSL1, ENDOD1, ATP11B, SFRP2, MED20, HILPDA, FHOD3, CYREN, SLAMF7, RHNO1, CENPL, GGH, ATP10B, SIGMAR1, CABLES2, CLDN1, PRPS1, ADAMDEC1, PSMC4, ABCC1, TNNT1, PAQR4, PRSS3, GFUS, SMC6, CCNB2, CYB5R2, SELENOI, HSPA4, GEMIN4, CENPU, HACL2, SPRR3, ANP32E, SARS2, TSKU, H2BC9, EPHB1, COXFA4L3, AMZ2, PUS1, PFN2, NKIRAS2, ABTB3, CELSR3, RPN2, MMP14, BNIP3, FH, PDCD2L, RMI1, LAMC2, LRIG3, KLHL13, RHCG, FAM117B, SMC4, MMP1, FAM199X, C5orf34, INA, IDH2, CENPE, CXCL10, NECTIN1, COQ3, WDR75, TPI1, TSPYL5, DNA2, MYBL2, MAGEA4, MACROH2A2, CLGN, SLC50A1, SIAH2, RFC4, LNPK, RSRC1, ZBTB9, DENND1A, AVEN, MIF, FMO1, ZNF280B, UBE2S, SERPINB5, DGKA, BMP7, ESRP1, LMAN1, IDE, EFNA3, CD24, POLD2, PIMREG, MRTO4, MARCKSL1, AKR1C3, IL22RA1, METAP1, CHST2, PC, FOXL2, PUF60, CTSV, TRMT2B, CKAP2, NDUFS6, UCK2, CENPX, POLQ, ENTPD7, TMEM97, RPTN, SLC6A15, EIF3I, COL17A1, NDUFB5, SLC38A1, FAHD1, TMEM79, PROM2, FLNB, CDK5R1, FANCG, LGR4, CCNE1, GSDME, PKP3, S100A2, RYR1, NDC80, HDHD5, DLGAP5, PSMB5, KRT24, EIF2B5, C12orf56, HOXD11, AKR1C2, HSPBP1, PTH2R, NOB1, EME1, LMBR1, SV2A, SYNDIG1, PANX1, ALDOA, CEACAM7, CIART, PLGRKT, C5orf46, GPT2, KCNN4, DLX6, SYT1, ME1, WDR72, SMYD3, FAXC, USP18, IGL, KRT31, AUNIP, SLC44A5, RNF26, HMMR, VSIG10L, LEF1, KRT6A, MEST, GTF2E1, ZDHHC5, CCDC137, LHX2, GSTO2, UBE2T, LAMC1, ACTL6A, RAD21, GPR84, KIF11, HDAC1, NSG1, ZC3HAV1L, HORMAD1, P3H1, EPHX3, TIMELESS, FUT8, PIAS3, SQLE, DIPK1A, CCNA2, SLC1A5, SPHK1, FAM133A, PSRC1, PCOLCE, GRHL2, CEP20, MTHFD2, TMEM117, KRT80, PFKP, CHST6, CBX4, SLC2A5, PSME3, KNSTRN, FKBP11, ORC6, MLLT11, FGF11, PRMT5, PTK6, PLOD1, GPN1, MRPL4, MRM2, LARP6, GALNT1, NRIP3, PLK1, KRT75, UHRF1, PLEKHG4, ELOVL6, PDIA5, DYNC1I1, IL2RA, CEMIP, MYCL, CHRNA5, KLK8, SWI5, NUP205, C1QTNF12, PRR5, TENM2, PCLAF, PDCD10, NUP155, AP1S1, LCE3D, RHOD, E2F8, TMEM132A, ULBP2, BOLA3, BLMH, MAD2L2, GPR15LG, LRRC8D, ISLR, POGLUT2, MND1, HMGCS1, NCBP2, NXT2, SKA2, PI3, CERS3, CPSF3, ODC1, STON2, DMRT2, SIX2, TET1, MRPL15, KCNG1, MRPL58, GGT5, TNFSF4, TARS2, SUPT16H, EPHB2, TMEM45A, SNRPA, NSUN2, EZH2, AOC1, RAE1, IMP4, CLTCL1, DSC3, DHRS13, LAMP5, ARTN, GAD1, WDR5, MRAP2, LAMB3, CDCA7, RAB5IF, MN1, TSPAN6, MRPL30, EHF, CDK1, RNF7, LARS2, MRPL24, SDK1, RFC2, MAGEA3, PLOD2, DIO2, PSMD14, RPL39L, DMRTA2, ZNF581, MAP7, H1-0, CPNE5, FST, PRRG4, SLC25A10, CANT1, PTPRH, STK39, LGSN, BRIX1, IGFL2, ZNF532, MTMR4, FXR1, COL4A1, FAT1, CENPA, BRIP1, PLIN3, COL18A1, ZNF217, ECM1, CDC45, CDK5, PKMYT1, UBE2M, CEP76, CTPS1, ARHGAP11A, PPIF, NET1, DDIT4, HACD3, FJX1, CLEC2L, NANOS1, KRT16, NFE2L3, TFDP2, PSMG1, FADD, AKR1B10, TBCCD1, NDRG1, RMI2, GYS1, ABCE1, COL4A6, IL4I1, IGDCC4, POLB, CHEK2, CYP4F11, COL7A1, ZG16B, FUNDC1, SEH1L, PSMB3, LYPD3, ITGB4, RAPGEFL1, PRTFDC1, WDR3, CUL4B, PIGX, NUDT1, MAEL, GJB6, ZMYND19, SESN3, PALB2, THY1, PLTP, B3GNT5, UBE2QL1, TFF1, HASPIN, PLEKHG4B, TIGD2, AKT1S1, UBE2C, WDR45B, DNAJB11, DHRS11, LY6D, ATP12A, MRPL42, METTL8, PTBP3, NT5E, RNF39, RAD51, KRTDAP, PCCB, RANGAP1, MAGEA11, FKBP4, TPBG, C11orf24, GTSE1, RAMP1, GARS1, FZD3, TENM4, PGM2, BTBD2, CALB1, SIX4, TRIB3, NME1, FYTTD1, MUC20, SRPX2, POLR1G, TAF1A, HPS3, TMPRSS11D, LOXL1, MMACHC, ENO2, SLC52A2, GABRR1, FDXR, NSD2, SLC16A9, AZIN1, SPATS2, IARS1, GABRP, CRELD2, MCM2, S100P, SLC7A1, GOT2, IRAK1, ICE1, ARHGEF5, KNL1, RGS17, SOX4, USP39, JUP, KRT13, LAD1, LARGE2, OSMR, KLC3, CCN4, H2AZ1, TAF6, ENC1, SLC13A5, ALG8, SEMA4B, EBNA1BP2, BYSL, SGPP2, SERPINH1, CDK16, CIP2A, CYP2S1, SACK1C, CKS2, SEM1, BUB1B, ATP5MC1, BEND3, FBL, NUF2, SYNGR3, PLEK2, MRPL12, PSMG3, CHPF2, RUVBL1, TRIM2, COL15A1, MRGBP, CD177, DEPDC1, FEN1, DKC1, PNO1, MEX3A, C1orf53, UPK1B, GGCT, PHGDH, ALDH3B2, MTFR1, HAT1, LSM7, SLCO1B3, TUBA4A, MOGS, PTPRF, FLAD1, GRHL3, RAB10, GJB5, DCTPP1, MPZL1, RHBDD3, CHAC2, DNMT1, BNC1, HS3ST3A1, MRPS7, WEE1, DHCR7, MRPL40, SDHAF3, SEZ6L2, RTN4R, HMGXB4, CLMB, POLR2D, MRPL36, DAP3, ITGAV, SOX12, HOXC13, DUSP14, MAGEA10, LDHA, SLC33A1, SACK1H, SFRP4, PAICS, MUC4, PCYT1A, PODXL2, SYT13, SHMT2, TWIST1, CASK, EIF6, PLAU, SERPINB2, MUCL1, NRTN, MIS18A, ALOX12, PCDH7, MORC2, HMGB3, VCAN, RPE, BPIFA1, PYCR3, PACSIN3, FANCI, ENO1, GREM1, MAGEA1, GPC1, TACC3, PDRG1, LRATD1, NRM, PAXIP1, CAPN14, PITX2, EGLN3, STIP1, C1QBP, LPAR5, NIPSNAP1, ASPM, H2AC11, RAB25, CEP85, GDAP1, STT3A, GALNT2, SLC25A39, EFCAB11, STRBP, GEN1, B4GALT2, ALDH18A1, GOT1, TRPV4, FAT2, ALG10, STYK1, PAK2, GPR158, TMEM54, ITGA11, ETV4, CHGB, UCHL3, ERO1A, LONP1, JPT2, SRPK1, OVOL1, DSG2, CHAF1A, THEM6, TIGD5, RCN2, AURKA, SFXN1, ALDH1B1, COIL, ZIC2, BCL7A, PRRX2, NEFL, SOST, C8orf82, CDC25A, TMEM40, CYP2J2, RHBDL2, ATAD2, SERPINB7, PCP4L1, STOML2, DCUN1D1, KREMEN1, GNL3L, HGH1, MTFP1, LSM5, CDH3, SSRP1, PRKX, HS6ST2, GLB1L2, SUPT3H, SSR1, SNRPD1, TBC1D31, GPR87, PMM2, TNS4, POLA1, RASSF6, DNMT3B, SLC5A3, CDKN2A, EHHADH, PDIA6, PRPF4, KRT23, DNAJA3, RNASEH2A, MRPL19, AACS, LDAH, GPX7, PPP1R14B, FZD2, PAK1, GTSF1, PERP, MNAT1, COL1A1, SLC39A6, DLX5, PAEP, CCDC34, C2CD4A, TAF4B, FKBPL, GORASP2, IGF2BP3, DARS2, A2ML1, HOXA1, RASSF9, LIG1, S100A16, PDK1, BORA, POLDIP2, ANLN, MARVELD3, COL3A1, ABHD10, NPAS2, TBC1D7, TFDP1, TRIM29, DUSP9, LRP4, COMP, TTC39C, THOP1, SPINT2, RAB38, CBR1, DYRK2, LSM4, NDUFA9, NCAPD2, ADH7, COL6A3, UBE4B, IKBKE, LAPTM4B, SACK1D, TCF19, DARS1, RIPK4, ABCC5, ERMP1, FAM220A, PRAME, CDCA8, GJB3, CCDC51, SCG5, CXADR, KIF4A, SLC1A4, FOXRED2, PLD6, MRPL51, H2AC25, NMD3, PIGU, DNAAF5, MXRA5, FLVCR1, GPHRA, CCN6, ALYREF, CCDC167, MAP1B, SAAL1, LOX, RAD51C, GINS1, DNAAF2, KRT15, SOX2, UBE2E3, AATF, SBK1, ATP5F1B, EEF1A2, TFAP2A, GSS, DLK2, UGDH, NUP37, MRPS16, LYPD1, PANK1, SLC25A1, PTPRZ1, DBF4, BRCC3, LY6K, PLPP2, PCDH19, F11R, BACE2, FZD6, RPP40, YEATS2, PTRH2, PRC1, MARK1, NOX4, TTK, WFDC5, SERPINI1, ZFP64, NCAPG, TCN1, TSPAN5, BARD1, CTTN, CKS1B, MMP12, C1S, NANP, NIPAL4, SERPINE2, KRT33A, CENPM, RACGAP1, NAA50, AHCY, AK4, IRF6, TPRG1, LCLAT1, NKAIN2, LSR, SDR42E1, ARL9, GNB5, PEDS1, MRPS28, PLA2G4A, MRPL9, NONO, LPAR3, SNRPD3, PGBD5, YDJC, BPNT2, GINS2, PNMA8A, SLC6A8, RAD51AP1, PLAGL2, TEDC2, SKP2, BIRC5, MCM8, UCHL1, SENP2, LMNB1, FERMT1, ILF2, DPY30, NDE1, SNAPC1, EPRS1, RRM1, DYNLT2B, ACP1, SLC29A4, UBE2V2, CRLF1, NTS, STMN2, DYNLL2, SPINK1, CSTF1, PCNA, FBN2, MCM10, AHNAK2, NPW, OLFML2B, DEPDC7, IGSF11, LDHB, NID2, TFAP2C, UTP25, GLRX3, NADK2, CKAP4, NPTX1, NHERF1, MEN1, GOLT1B, APOO, NUP93, NHS, H2BC8, KRT10, COL9A3, PDGFRL, SMYD5, ACLY, CA9, MZT2A, SDC1, TDO2, CDKN3, LTF, GTF2IRD1, HJURP, CENPK, SLC16A14, CDK2AP1, STAP2, SDHA, APEX1, NCBP2AS2, KISS1R, HELLS, STEAP3, EDN2, NFXL1, POLE3, USP31, HYLS1, PAK6, EPPK1, FOXM1, LYPLA1, GJB2, TTPAL, CBX1, GPD2, FTSJ3, CDYL, YIF1B, TRIP13, SCG2, PARD3, REEP6, GPX2, CAPNS2, MLF2, SEC61G, COL12A1, ZNF750, ALG6, SURF4, TGFA, SLC25A15, PARP1, KRT19, CBLC, CRCT1, GSTZ1, MRPL37, H1-2, DPP3, SLC4A11, SLC20A2, KDELR3, ATR, PRSS2, CHAF1B, SUSD4, E2F3, IGSF9, NAXE, CHTF18, CDH1, YWHAG, FKBP10, TKT, PARD6G, SPRR1A, DLG5, LCN2, RANBP1, PLP2, FBXO45, PYCR1, TLCD3A, PHF13, COL5A2, RCC1, CCNO, ERI3, CALU, RAN, DTYMK, MSH6, FGFBP1, MRPS12, TRAIP, VANGL2, NFS1, P3H3, CALML5, PSMD1, TMPO, DSC2, TIMP1, SPC25, MFN1, ORC1, RMND5A, KRT14, C1orf226, TWNK, PPP1R16A, POSTN, MCM6, ADCK5, HOXD10, NPM3, NTAQ1, KLK6, TARS1, TMEM263, GARIN5A, KRTCAP3, SRRD, CLCA4, METTL1, KNTC1, PLPP5, TMED3, AMPH, RPN1, RAB3B, SPDL1, GANAB, RFWD3, CCL26, TMEM45B, MCM4, PSMD2, BUB1, CERS6, NAT10, DPAGT1, C1QTNF6, H2BC12, DONSON, MCM7, SUV39H2, CELSR2, OPLAH, PUS7, CRIPT, PUS7L, CILP, TOP2A, H2BC7, GTPBP4, STC1, TPD52L1, LEMD1, NELL2, NUP85, VARS1, AIMP2, HOMER3, MTCL1, PAIP1, DNAJC9, TRUB2, ANKRD22, NOLC1, ACOT7, DBN1, EXOSC5, XDH, IARS2, XPO5, ZNF469, POLR2G, ZNF74, CENPF, PRIM1, KIF2C, TSEN15, YIF1A, MTERF3, ADM, CA12, PDP1, RPAP3, NELFCD, NPTX2, CSE1L, VANGL1, ITGB8, DOLPP1, POLE2, BAG4, TOR3A, LRFN3, DHX9, ECE2, PCSK1, NEMP1, SAC3D1, S100A7, GMPS, TPD52, FAP, DTL, GFPT1, SPAG4, DCAF13, H2BC5, COL10A1, SLC27A2, COL8A2, CHPF, HIF1A, NIF3L1, SDF2L1, CENPW, MAPK13, CPS1, CNTNAP2, CD79A, CEACAM5, CD38, SPRR2G, CDCA4, TOX3, MANF, HSP90B1, PPP4C, XRN2, OTULIN, IL20RB, PRR7, TUBB2B, MZB1, NQO1, STC2, COCH, TROAP, MICALL1, LRP12, TPST1, MRPS24, HPRT1, BZW2, SHOX2, EIF4G1, RNF24, XPR1, PGAM1, GNPNAT1, PIR, MRPS34, EPHB3, GTF2H4, NME4, SMO, CAD, INTS8, LRRC8E, EPN3, MTERF1, C12orf75, SYAP1, SLC16A1, SNRPB, ZWINT, ERFE, RNF43, RNF217, ASF1B, MPHOSPH9, CD109, CRISPLD1, G2E3, TRRAP, SNAP47, MAPK6, STAT1, SLC35F2, UQCRH, DHRS2, TIGD1, MMP11, SINHCAF, GALNT6, ITGA2, PTTG1, ASPHD2, B4GALT4, MBOAT2, UGGT1, HEBP2, COA6, MMP10, ABCA13, MRPL3, MYL6B, KRT5, EMC9, AIM2, XPOT, TMEM69, FDCSP, NCAPG2, NETO2, MTIF2, IMPA2, GRTP1, GFM2, CENPI, IVL, TGM3, CHCHD10, SNRPG, PSAT1, HDHD3, TUBB3, TMEM186, ACVR1C, C8orf76, CEP55, MMP3, PRICKLE3, TARBP2, CPXM1, GCAT, PHKA1, SGO2, SEMA4F, CDK4, RPA3, OXLD1, PIGN, TRPS1, SAPCD2, PREP, HROB, PLPP4, DLAT, CLSTN1, CDCA2, PPP1R14D, DDOST, DEFB4A, RAB6B, PDZD11, YKT6, SH3GL1, C5orf22, AP2M1, UBFD1, ZNF146, FZD10, BARX1, TLCD1, SLC3A2, SPAST, TTLL12, XXYLT1, PTGR1, PPM1G, MYO19, CYP4F3, ISOC2, MREG, ST14, EGLN1, CHMP4C, PAX6, TMEM185B, RAC3, HOXD13, CPD, NCAPD3, SCYL2, STIL, BRCA1, CDC6, KIF22, FUT3, CT83, BRI3BP, CXCL13, CILP2, NUDCD1, GCN1, WDR54, FANCE, GAPDH, ST6GALNAC1, FAM217B, PARS2, DTX2, GPX8, CCT7, PGM2L1, SLC67A2, CLEC11A, MRPL47, MDK, SLC7A11, YWHAZ, TRIM7, KCNK1, DUOX2, H2BC6, MRPL13, KRT6B, PNCK, MAGEA6, PMAIP1, TOP6BL, PNPT1, SRPRB, NUDT11, AIFM1, GRHL1, C17orf100, PLAC1, H3C10, ERVMER34-1, APBA2, ZW10, SMS, FANCF, KCTD11, HEATR1, NDC1

Column: pone.0349820.s001.xlsx-Table_S3-Unnamed_22
Genes (1942): NRGN, SLC6A4, STARD3NL, FGFR4, PLA2G4F, CSGALNACT1, PLEK, DUSP2, N4BP2L1, VGLL3, IL1B, MEGF9, SDCBP, PGCKA1, C11orf96, FAM110D, KIAA0040, BANK1, ID4, CETP, TSPAN13, GPR171, RIPOR2, RNASE1, KANSL1L, TRHDE, DOCK2, RETREG1, PALMD, SLC51B, UTRN, USP54, PTPRB, ZC3H12C, MLKL, SLC24A3, ARGLU1, INMT, MTMR9, PLA2G4C, TNFSF14, CLC, ICAM2, PPP1R14A, ARRDC3, PDE8B, FGF2, SPATA13, RPS4Y1, MAN2A2, DNALI1, FOSL1, PRKCD, TMEM100, FHL1, ANGPT1, KDR, TMEM220, ZNF721, LGALS3, CFAP126, SRSF5, CD33, PCDH20, DYNLRB2, ALKAL2, H3-3B, TSPYL2, DCSTAMP, IFI44L, CPPED1, CEACAM6, RHOU, GPX3, SLC9A8, C1QA, SERINC1, ARHGAP6, ETS1, TDRD10, ATF3, LMO3, CCDC68, YPEL3, HPGDS, CALCRL, HLA-F, PLXDC2, CNN3, SEPTIN4, IL6ST, LTBP4, CCDC17, SLC27A3, ARC, NR2F2, TREM2, STAT4, IFT57, HEG1, KLHL2, GRIA1, TCEAL1, P2RY13, DNASE2B, KCNAB1, ASPA, C16orf89, NIM1K, ZBED3, SHC2, DIRAS3, CDO1, HAS2, SPMIP6, AOX1, IL33, PRX, PLEKHH2, CLEC14A, FGL2, PCDH9, IGIP, TMEM35A, C16orf54, PRTG, MID1IP1, ILK, ARHGAP18, ADTRP, SHROOM3, HSPB6, CCND3, RBMS3, GLIPR1, TYROBP, FAM229B, TPPP, CPM, SH3BP5, LENG8, GKN2, CFI, ENOSF1, PER1, ARHGAP9, PRKCQ, COL4A3, GSAP, PLBD1, RCAN1, NCEH1, DORIP1, CAPN8, SH2D3C, CAMP, SLC7A7, CX3CR1, ZEB1, BKGD, PECAM1, DPH3, RILP, GPRC5A, LONRF3, RALGDS, RPS6KA2, NPY1R, HLA-DQA1, ENG, FKBP5, IL15RA, ACKR1, TMEM128, FCER1G, EDNRA, PIK3C2B, MS4A7, TIPE2, PDGFA, SIDT2, NR3C2, NRROS, ZFYVE26, GPRIN2, DNASE1L3, GARRE1, UACA, FGD4, NOSTRIN, TTC19, FGF18, ARHGAP25, CD1C, DOK2, WWC3, LRRC25, FAM162B, HPGD, ABHD6, IL17D, SPATA2L, HSD17B11, GAPT, SHC3, PPM1D, GADD45B, MYO15B, BCL7B, CASKIN2, TNFRSF10D, AGBL1, ARHGEF26, TCF21, SH3RF1, PTAFR, GIMAP5, RPS27L, PRKCZ, KMO, HSPB8, PARP8, SLC44A3, C5, IQSEC1, KANK2, SOSTDC1, FAM149A, HCK, TACC1, DKK2, EFHD1, AP1S2, JMJD1C, FIBIN, TRIM52, NCF2, LXN, SYT15, ARHGEF15, CRTAC1, ANOS1, RIPK3, PGM5, DUSP8, LYL1, TLR1, FABP3, ZNF302, HPS5, TMEM47, CA2, TEX14, CXCL16, CCDC102B, TNFAIP3, ECSCR, EDNRB, SRGAP2B, CASP4, RAB8B, ECRG4, FAT4, ZNF106, APOD, TMEM204, NFKBIA, ZMAT1, FAT3, MEIS2, LY96, NRBP2, IL6, COL6A5, SLCO4C1, JCAD, RHOBTB1, HMCN1, MACROD2, MGAT4A, RASIP1, CYP4V2, CYP3A5, IFI27, SLC25A20, GOLGA8B, PXK, MSRA, KLF2, ITLN1, EHD1, ACOXL, TMEM150A, GPR34, LRRC32, GMFG, TMEM170B, SULT1A1, HPCAL1, IRF1, CLDN5, CA4, CRIP2, DDX19B, KIF17, COL13A1, SLC4A4, MFNG, PCDH12, TMEM50B, CD86, CCL5, SELL, ARMCX1, RMDN3, CCDC152, GCA, IDNK, AGR3, DNAJC15, MYADM, SYNE1, RSPH1, SLC40A1, MYL9, ADCY7, MAGI3, NOTCH4, LIF, PIGR, ACOT4, SCEL, ODAM, DMBT1, GMPR, TBX21, NPDC1, GPM6A, LY86, FYRD1, RERG, GHR, MNDA, PIAS1, RASSF2, PLAAT3, FRMD3, CPNE2, DNAJB1, LTC4S, TIE1, BMP2, RNF128, DUSP6, P3H2, SLC2A3, P2RX1, IFIT3, MAP3K8, TMEM88, CD34, REPS2, USP44, LRRC36, CXCL3, VWF, ID3, GPBAR1, AGER, HHIP, RGS13, TLR4, MYO1C, SERTM1, KIAA0232, FAXDC2, SHROOM4, FCGR2B, SMAP2, BEX4, CCDC159, FERMT3, SLC19A2, PDCD6IP, BMX, APOLD1, RNF180, SACM1L, CCL23, AFF3, ADCY4, ELMO1, IL3RA, IGFBP6, SPTBN1, GLRX, PHF11, VSIG2, NDRG2, GNAQ, PXDC1, GLDN, TSPAN7, CEMIP2, SLC22A15, EPB41L3, RERGL, GABARAPL1, BTG2, NDNF, NTN4, EEF1AKMT1, DENND2A, RASA4, ATXN7, FAM81B, EFEMP2, KLF4, FREM2, C1orf115, PRF1, SHFL, ACVRL1, BCL2A1, PTGS2, GATA2, PHACTR3, LTBP2, ACSL4, ADH1B, CDKN2B, FOSB, KCNT2, PDZD2, FOXA2, TGFBR2, CD55, BCHE, CYTIP, EMP2, TMOD1, GIMAP4, FAM3B, MTURN, SFXN3, SMURF2, SNX10, SELPLG, OMD, MT2A, MT1G, CFLAR, VSIG10, ECHDC3, ERP27, FMO2, LYZ, LRRC46, OLR1, CTSE, STX12, SNTN, BNIP2, PEBP4, WWC2, PEG3, FHOD1, CX3CL1, FGD3, PNMA2, ADAMTS1, GPIHBP1, RBP2, SDR16C5, ZBTB16, HOXA5, MLPH, KCNJ8, CTNNAL1, STX7, SYBU, GIMAP2, SLC31A2, TMEM71, CNRIP1, MINDY4, RNPC3, NR2F1, NAP1L5, SIRPB2, BDH2, TGFBR3, PAPSS2, NINJ2, CLEC3B, UBL3, GIMAP8, SULT1A2, TMBIM4, TPSAB1, AMOTL2, STX11, DACH1, ADAMTS8, EGFL7, KLRD1, SOD3, ARHGAP45, TMEM140, ETV1, DPYSL2, ZNF165, DOCK8, ARRDC4, KCTD12, KLB, CYRIA, MACF1, SFTPD, CLEC7A, PRDM16, ABCC6, SAMSN1, MRAS, PTPN21, MSANTD2, TMEM273, KRT4, CRYL1, GRAMD2A, VAV1, CPAMD8, RHOJ, NAMPT, MKNK1, C11orf21, CMTM8, ARHGDIB, SNX25, WFDC1, QKI, LATS2, TXNDC11, FAM216B, RFX2, RIPOR1, SLC16A4, GNGT2, ALS2CL, PIK3R1, FAM13C, HLX, DUOX1, CLEC4A, ZBTB4, WSB1, BMPER, ANXA1, HOPX, CCRL2, ZDHHC11, DPEP2, C1orf116, CLDN11, ZEB2, MSRB3, NICN1, SLC6A14, LAMB2, SMAD7, GNG11, DIPK2B, DEMA1, PLA1A, STX2, BTK, ITGAM, TSPAN4, TYRP1, SCN1A, APBB1, ZNF23, CPVL, FSTL3, ROBO2, RCSD1, PDLIM2, JPH4, S1PR4, SRI, HHEX, PTPRN2, RASGRP2, NME5, MAST3, EFCC1, CAVIN2, BDNF, SELE, HBEGF, ADGRE3, GALNT18, CYP27A1, PHACTR1, MARCHF1, SASH1, CKB, RGS16, ADGRE5, SLC47A1, DUSP22, DNAJC5B, IL10RA, LIFR, MAB21L4, FCHO2, HYAL1, NDFIP1, HACD4, LNP1, SPRYD7, EPHX2, CD302, MOCS2, GPSM3, IGSF6, LRP2, MEIS1, CCDC78, AIF1L, SLC19A3, ASGR1, NEXN, RND1, CCDC146, TTC7B, RILPL2, MUC1, OCLN, FNIP2, KGD4, C1QTNF7, SESTD1, IL11RA, ID2, MS4A15, HSPB2, DCDC2, RFLNB, CD53, NAAA, CORO2B, AHCYL2, MPEG1, MITF, FRY, SHTN1, GDF10, NUP58, MOAP1, CXCL5, VSIG4, NR4A3, C3, ANK3, ROS1, SPIDR, HMOX1, SLC46A2, PHYHD1, SH3KBP1, SEMA3E, CLU, HNMT, FABP4, SELENOP, SERTAD1, PLA2G2A, GJA5, DENND3, PTH1R, ANKRD44, GLT1D1, STK10, TM6SF1, LMOD1, SNX30, CSRP1, TSC1, SUSD2, ADAMTSL3, SFTPB, DNAJC27, PTPRM, PEBP1, CCDC28A, NDN, LILRA2, MSR1, MARCHF2, CD274, ZNF521, FADS3, KLF15, FXYD1, ADA2, C11orf52, LRRN3, PMM1, LILRB1, USP53, WIF1, HS3ST2, NR3C1, CAT, ACADL, NEK3, VWA5A, RAI2, PNPLA6, GIMAP1, ITPKC, PLN, SYNM, TSC22D3, IL33R, FCN3, FLVCR2, ANK2, ALOX5AP, PIGA, MICU3, MGAM, PNRC2, CA3, LURAP1L, SLCO2A1, SOCS2, SPOCK2, OLFML1, CRYZL1, FAM228B, PRG4, GPER1, EMP3, SUCNR1, NECAB1, LRRFIP1, LILRB5, OSCP1, NIPSNAP3A, BORCS7, TNFRSF14, SGK3, CD36, TMEM130, ACOX2, SLAIN1, SLC14A1, MYD88, MT1H, VAMP2, SPATA18, FILIP1L, STOM, MTARC2, PJA2, CFAP276, STN1, KANK4, HVCN1, NDEL1, TNFSF13B, CCDC178, LGI3, CHD1, CD69, MT1X, ICOS, PKDCC, CENATAC, CFP, RRAS, RAB33B, CLEC10A, FCER1A, HCST, LMCD1, TLNRD1, TCTA, ZBTB21, TMT1A, RAB27A, HPN, ABCA8, COL4A4, SOCS3, ST3GAL6, ZNF597, KPNA5, INAFM2, GSTM5, GUCY1A1, N4BP2L2, TBX2, NPIPA1, PRRG1, LCAT, SYNC, SPI1, CXCR2, ADHFE1, CPED1, SLC25A37, C10orf143, HOATZ, CITED2, MYH10, RTN1, FGR, LEPR, PROK2, ADGRL2, EMCN, GPA33, PLA2G5, MT1HL1, TMEM255B, BMP5, JUND, CNN1, UBXN11, CYBB, MYO1F, RARRES2, CAMK2N1, HLA-DMB, SGCA, CFD, TBXAS1, APOL3, ALDH3B1, ALPK3, HLA-DPB1, NCF4, STX3, ERG, RNASE4, DENND2D, ZC3H12A, SEC31B, NPC2, S100A12, IGSF10, CCM2L, CYP4B1, PLEKHO2, PRXL2C, CACNA1D, SLC46A3, MBIP, CRY1, DOCK11, COTL1, STXBP1, ETS2, CD47, TNFSF13, LYRM1, DOK3, CCN2, SOX7, KCNA5, AADAC, PCF11, ZMYND15, KLHL6, ABCA3, KLRK1, EVA1A, NPNT, AZI2, ARRDC2, TNFRSF1B, ST6GALNAC5, SUSD1, CSF2RA, INPP5K, LST1, CPB2, GGT1, CXCL12, CEACAM8, PMP22, ADPRH, AGTPBP1, PRAM1, ROR1, PPP1R15A, RGCC, CCDC69, VMO1, RGL1, TEKT1, RAPGEF3, RAC2, PCOLCE2, PHYKPL, PRPF38B, ZCCHC24, GEM, GCHFR, RASL10A, C14orf132, CLK4, SGMS1, DELE1, IFT88, CCPG1, TUBB1, TGFB1I1, CDH5, CCL8, PXMP4, MCEMP1, ARL6IP5, COL21A1, GIMAP6, SLC16A6, PRR15L, DYSF, FHDC1, NPR1, DMXL1, IL2RG, CWC25, KLRF1, HCLS1, FPR1, HBB, CD8A, POLR3GL, CCBE1, EPDR1, MEGF6, EVA1C, NBL1, CAV1, TLCD4, FGFBP2, EFEMP1, ROBO4, RBM5, HSD17B6, GPAT3, AQP1, STARD9, CTSO, FCGR3B, EGR1, TBC1D10C, C9orf152, CSF2RB, RUBCNL, JUNB, ITK, TNFSF12, SERPING1, AREG, LGALSL, CEBPD, CD101, HSPA6, CH25H, SEMA3B, ANKRD29, ACSS3, DUSP1, VAMP5, NKX2-1, SCARF1, FCGRT, CD83, SCGB3A2, VILL, PDK4, THBD, PPP1R9A, NCALD, RAPGEF4, SERPIND1, TMEM255A, CREBL2, VSIR, LPCAT1, IQGAP2, PTGER4, LPL, SPRING1, FXYD6, CCL4, CTDSP1, SAMD9L, CCL21, MAP1LC3C, ACACB, GBP4, FRAT1, INPP1, ARRB2, LAPTM5, SH2B3, CYP4X1, GPCPD1, ZSWIM6, DRAM1, C3AR1, RGS18, SCNN1G, ANKRD28, NFIA, ACE, CTSG, CYB5A, CEBPB, FAM174A, ACSS2, CARD6, C1QC, S100A4, LILRB2, LPXN, CHKB, AQP4, SAP18, EGR2, PTGER2, MCTP1, TMED5, CPEB4, NAIP, SORBS2, RASD1, CCDC191, SLC22A4, SLCO4A1, LCP1, PTPRC, DTX4, CTSD, F8, SLC16A5, TMEM243, CASP1, PHYH, MYOCD, PKN3, ATP6V1B2, ALDH1A2, SLC25A25, TREM1, TNFSF15, EOGT, IGF1, ALOX5, TSPAN2, LAMP3, CDC42EP2, TPK1, SCN4B, SEMA3G, CYS1, NES, ASRGL1, GKAP1, SOX17, UFM1, NFE2, ICAM3, ENTREP1, TPSB2, CLDN23, LBH, AFAP1L1, GAS6, HYAL2, MAP1LC3A, CABLES1, STEAP4, PKIG, MFAP4, ABHD5, RBP4, STARD8, THSD1, UBASH3B, FXYD5, GNLY, ACAA2, IL18R1, TMPRSS2, LRMDA, RHEX, RAB11FIP1, PVRIG, DES, GIMAP7, CGN, MAFF, CAPSL, ENKD1, EBF1, CRIP1, MAP3K14, HCAR3, CRTAM, SYT17, CORO1A, USP9Y, GRK5, LSP1, CHRDL1, ARID5A, ATL1, SORT1, FAM184A, RSRP1, CD37, SLC26A9, AMIGO2, CTSH, SESN1, HLA-DRA, ACCS, SREK1IP1, FMO3, SPARCL1, NR4A2, GBP3, ABLIM1, DNAJB4, NOD1, RGS2, CERT1, PARD6B, FOXF2, EMP1, HIGD1B, CYFIP2, S100A8, GAB2, REEP1, TNNC1, MYOZ1, DDAH2, LHFPL6, ZNF608, PALM, PID1, TMEM163, MAP3K3, LYSMD3, ITIH5, TFPI, ABI3BP, PRKAR2B, CPQ, MAOB, CCR1, BIRC3, ANXA4, TENT5B, FAM174B, BTN3A2, CD74, CAPN9, ESAM, PLAC9, SGCG, PGC, RNF146, SFTPA2, ZFPM2, DCUN1D3, IFITM2, FAM107A, SLIT3, ICAM4, GPRASP1, CREB5, MYH11, ITGA1, LDB2, CEP126, MMP28, FAM167A, SGMS2, GLIS2, THSD7A, ITGAL, GBP2, CCDC85A, RORC, EVI2A, SFTA2, MMP19, TLR5, TBC1D2, PTGDS, TNNI2, RAMP2, DDX5, SLC15A3, FAM241A, ZSCAN18, HSD11B1, RGN, EVL, SEMA5A, NRN1, JAM2, S100A3, CBFA2T3, ITGA8, STING1, APOBEC3A, C6, GJA4, TNS2, P2RY12, LAIR1, PODXL, SMAD9, DCN, ZFAND6, KCNK3, SFTPC, CISH, TNF, C4BPA, HLF, PLLP, AGTR2, RBP7, TCEAL7, VAT1, C1orf198, LRRN4CL, RNF182, CD59, GAB1, ANXA5, ITPR1, FBLN5, FES, IL7R, LIMS2, NKG7, PHACTR2, CRYAB, CYSTM1, SLA, TCIM, MSN, DDX3Y, NAPSA, CMTM2, PLA2G1B, PTPN6, MEOX2, GATA6, PON3, CASQ2, AMT, GRAMD1C, IFFO1, MME, ZNF91, CFH, FIG4, TXNIP, EDN1, C1orf54, BST1, MS4A2, TBX5, B3GALNT1, FOXF1, AKAP12, GPM6B, ANXA3, ADIRF, SLC1A1, COL6A6, DOCK4, CHPT1, WTIP, AIF1, RASSF5, VPS37B, CSF3, SERPINB1, ZFP3, TNS1, FBP1, GALC, ALPL, NKD2, ENPP4, SLFN11, CSRNP1, IRF8, CTSS, PRICKLE2, CD2, TBC1D4, WASF3, CLDN18, CTSW, TLR3, PLAC8, FAM107B, ATG16L2, ALOX15B, TLR8, GPR4, VNN2, PIK3R5, ITPRIP, SLC44A2, IRX2, C1QB, PCDH17, CCDC170, TCEAL2, TDRD3, TDRD7, CHURC1, CAVIN1, ATP6V0D2, PPP1R10, MSLN, RNF166, ART4, UBE2E2, HLA-DMA, PAQR5, ICAM1, UBA7, CD247, SECISBP2L, TMEM139, PLSCR4, CRBN, STAT5A, GNA14, SLC15A2, C1orf21, CD300C, PPARG, C8B, MUC15, RAB11FIP2, SLC11A1, ECM2, C1orf162, AVPI1, LRCH2, RENBP, ZNF423, SRPX, ARHGEF6, STAC, NEGR1, OTUD1, ATP1A2, CLEC12A, WFS1, LMO2, SOX18, GPR183, XAF1, TIPARP, EHD2, SCAI, COX4I2, ADRB2, PDE2A, TMEM190, MS4A8, KIT, ZYX, BEX5, FKBP1B, VAPA, BTNL9, EPB41L5, NLRC4, RASGRF1, DAB2, MOB3B, RADIL, FPR2, RUFY3, CD300LF, PLXNA2, MAN2B2, ANG, CADPS2, PELI1, FBXL3, FNBP1, CHIT1, AQP9, CREBRF, MAOA, CAVIN3, FAM167B, MAP3K7CL, LEPROTL1, SCN7A, DNAJA1, DAPK1, COBL, SLC18A2, IFNGR1, SCNN1B, SLC22A31, VEGFC, FAM13B, MRGPRF, UNC13B, ADRB1, KANK3, ZNF559, CALHM2, SELP, IFIT5, ADAMTSL4, ABCG1, ST6GALNAC3, TBC1D24, MAMDC2, SPRY1, ELAPOR2, DEPP1, MAN1C1, YPEL5, CPA3, TCIRG1, FAM89A, BTN3A3, CRY2, SAMHD1, SMCO3, SECISBP2, NEK7, SLPI, PPP1R1B, HLA-DPA1, CXCL2, KLF10, TRIM22, OTULINL, GZMA, LGALS9, GPC3, MEF2C, SIRPB1, SH3BGRL, TRAK2, MT1M, SIRT1, OSR1, ZNF274, EGR3, S1PR1, BIN2, RETN, HEXB, WNT2, CD68, PPM1M, IL32, CFL2, FYN, TUSC1, TLR7, CD93, KLF6, TEK, GPR65, LRRC10B, CAPG, ZBTB20, TPPP3, RASL12, OSM, ARRB1, CLEC2B, LCP2, DLC1, TEKT2, GYPC, JADE1, SYNPO2, ADGRD1, RGS5, MAL, GGTLC1, CCDC92, TSPAN8, ADGRE1, PZP, C7, GUCY1A2, RTKN2, CES1, TMEM108, MFSD2A, THEMIS2, GOLT1A, ASAH1, ARFGEF3, ADGRL4, SP110, OASL, NR4A1, MPDZ, EIF1, SELENBP1, SNX2, ZNF385B, RASSF3, GALNT12, SERPINB9, ARHGAP31, ACKR4, SEC14L4, JUN, MS4A6A, ACSF2, PLA2G10, PAMR1, FOXP1, ENPP2, SEMA6A, GLIPR2, DAAM2, MYRF, HSPA12B, IL18RAP, CIMIP1, CD81, IL15, NR1H3, F13A1, ITGA10, G0S2, MAN1A1, PCSK5, HYI, FBLN1, ACP5, OPTN, ADAM33, OSCAR, CIMAP1C, EFHC1, ABHD14A, ABCB1, CAPN3, MMRN2, DAPK2, SPRY2, DUOXA1, ETFRF1, FILIP1, CLEC1A, FMO5, ST6GALNAC6, PKNOX2, CCDC50, CDKL2, LRRN4, ZFP36, ARHGEF3, FAM20A, DNAAF9, ZSWIM7, IFIT1, FHL5, FGG, ZAP70, XPC, SH3D19, PLPP3, NCKAP5, NR0B2, SH3GL2, KRCC1, SSTR1, FAS, OGN, RCAN2, DENND5A, PARVG, APOH, NEBL, PPP1R16B, AXL, SCGB1A1, RRAGD, HBD, TMCC3, RRAD, ARHGEF10, MICAL2, SPNS2, MYRIP, CIMAP3, ARHGAP29, PLAGL1, ID1, TOX2, CDKN1C, PRELP, ATOH8, RRM2B, SHE, PAG1, RIIAD1, BATF3, HMBOX1, HDC, NFKBIZ, COX7A1, SASH3, PHC1, PEAK1, SCGB2A1, RAB17, KCNK17, TUBA1A, IL6R, ACSL1, SIGLEC1, VIM, ZRSR2, LAT2, ARID4A, CCDC9B, ABCG2, SMTNL2, PGGHG, FAR2, PLAAT4, MT1E, ACYP2, DGKD, C2, S100A10, AMIGO1, CST7, PLCXD3, FLRT3, VAMP8, CRIM1, CST6, IFI30, RGS19, ADM5, RNF125, PLCL1, FZD5, MYCT1, ECHDC2, SCGB3A1, ZNF136, LEPROT, KAT2B, GPD1, CELF2, ZNF331, PKD2, TNIK, KIF13B, CYSLTR1, RYBP, RGS22, GPR146, MTERF2, CCN5, ITM2A, TMEM178A, JDP2, KDM6B, AK1, PPBP, ACSL5, RBPMS, RAMP3, MCOLN1, REEP5, PAQR8, TAL1, MS4A4A, IRX1, ITGB6, SLC22A3, LMO7, PDLIM1, ZBED2, NEDD9, ST7, AGTR1, HSDL2, APOC1, SLK, SH3BGRL2, CLIC2, IFIT2, KCNJ15, MICAL1, LRRK2, TMEM245, DNAAF4, CCL2, MGLL, MGP, DIAPH2, SBSPON, NFKBID, CRACDL, TMC5, PARM1, MARCO, PILRA, OLFML3, PF4, EIF4E3, LNX2, KBTBD8, PEAR1, ARHGEF17, SPAAR, CAB39L, ANKS1A, HSPA1A, TMEM125, GGTA1, TAMALIN, PIP5K1B, FFAR4, ARHGAP44, ESYT3, CYYR1, PNISR, ALDH2, CIRBP, SAT2, UBE2D3, C19orf33, SDC4, MUCL3, HP, CD163, CLIC3, CLIC5, GAB3, FAM8A1, RAPGEF2, CARD8, CHIA, HAS1, CATSPERD, ADGRG6, CARD16, EPS15, ATP8A1, ABLIM3, FERMT2, TFEC, CD48, JAML, ALDH1A1, ANGPTL1, CGNL1, CXCL17, RNASE6, GZMB, CACNA2D2, VEGFD, FOS, HRCT1, CAV2, LGALS2, MT1F, SLIT2, STXBP6, CCN1, IRAK3, FTH1, APH1B, TM4SF18, HLA-E, ANXA11, EPAS1, MYO9A, CEBPA, LYVE1, FZD4, SLC34A2, MYOC, GPD1L, EML1, TRPC6, RXFP1, GAS7, PROS1, MYO5C, TSPAN12, JCHAIN, SORBS1, PCYOX1, NEDD4L, RNF144B, HLA-DQB1, IER2, LTA4H, STARD13, RPGR, DHCR24, KLF9, TMEM119, SLC39A8, OPN3, FBXL5, FOLR3, KBTBD11, AKAP13, SERPINA1, GIPC2, SMAD6, MMRN1, CSF3R, ARHGAP15, APOBR, VEPH1, CD58, MPP1, IL17RB, PRKCH, RBMS2, FAM78A, FAM177A1, EIF1AY, PALD1, PRKCB, TIMP3, CRYM, NUPR1, FGD5, SIGLEC5, CHI3L2, ADGRF5, PLA2G15, FLI1, ZNF25, LPIN2, SLC35A1, HK3, COLEC12, RUNX1T1, CBX7, EVI2B, ARAP3, C5AR1, RPS6KA1, A2M, RAP1A, KDM5D, NBEAL1, PREX1, FOLR1, PYCARD, LYSMD2, CADM1, DENND1C, RSPO3, TRIM39, NLRC5, ALAS1, NLRP1, PTX3, TNFRSF10C, KLRB1, TMEM74B, ING3, CLEC4E, AOC3, VIPR1, MS4A14, ITGB2, PDLIM3, P2RY14, ABCA6, MCL1, RHOBTB2, RUNDC3B, CNTN6, CALCOCO1, ITIH3, SRGN, LIMCH1, NCKAP1L, MYO1G, HACD1, CTSF, CYBRD1, SLCO2B1, GADD45G, CGRRF1, ARNT2, CD52, KL, SPRY4, TRPV2, SHANK3, FCN1, GZMH, DPT, GOLGA8H, TLE2, REV3L, C1QTNF2, SCARA5, PTPRE, HECW2, SATB1, MRC1, SGCE
